Paper: PMC10592465
Source: Rummagene, which extracts columns of genes from supplementary tables. Genes are given as human symbols even where the study used another organism, and not in the table's order.

Column: ADHM-12-2300879-s001.pdf-0-β-actin
Genes (10): CD163 CD86 FGF1 GAPDH IL10 IL13 IL4 IL6 MRC1 VEGFA
